Paper: PMC9279740
Gene lists read by software from the paper's tables and supplementary files (Rummagene). Names were converted to human gene symbols, whatever the organism studied; row order is not kept.

Column: DataSheet_2.xlsx-Upregualted_ASGs-Gene_name
Caption: Click here for additional data file
Genes (312): ABCB10 ABHD17C ABI3BP ACOD1 ACSL4 ACVR1B ADAM17 ADAMTS14 ADAMTS4 ADAMTS5 ADAMTS9 ADGRG6 ADORA2A ADORA2B AGT AGTRAP AHR AHRR ALG3 ARG2 ARID3A ARRDC4 ATP13A3 B3GNT7 BAK1 BCAS1 BCL2L11 BCL7A BHLHE41 BMP2 BTG2 C1R C1S C3 C5AR1 C8orf34 CACNB3 CALHM6 CASP7 CASTOR1 CCDC28B CCDC8 CCL11 CCL2 CCL20 CCNJ CDC14A CDC42EP2 CEBPD CELSR3 CERS6 CFAP126 CFAP69 CFD CFLAR CHI3L2 CHN2 CLDN1 CLMP COL13A1 COX6B2 COXFA4L3 CPM CSF2 CSF3 CXCL2 CXCL8 CYP24A1 CYP26B1 DAW1 DRAM1 DSE DUSP1 DUSP10 DYDC2 EBF4 EGFR ELF3 ELL ELOVL4 EN1 ENTPD7 EPAS1 EPHA4 EREG ERRFI1 EYA1 F3 FAM110C FAM117B FAM177A1 FBXO33 FGF1 FGF18 FIGNL2 FJX1 FMN1 FNIP2 FOSL1 FOXL1 GAREM1 GDF15 GDNF GFPT2 GINM1 GNG2 GPCPD1 GREM1 HBEGF HCK HDC HIF1A HILPDA HK2 HLX HR HRH2 ICAM1 IER3 IFNGR2 IGSF3 IKBKE IL10RB IL11 IL18 IL1A IL1R1 IL1R2 IL1RAP IL33R IL6 IL6ST IPMK IRAK3 JADE2 JAM2 JARID2 KCNA6 KCND1 KDM6B KLHDC1 KLHL6 LAMA4 LDLRAD3 LIF LIPG LRIG1 LRRC8D LRRN3 LYSMD2 MAB21L2 MAMDC2 MAP2K1 MAP2K3 MAP3K20 MAP3K8 MASP1 MCTP2 MCUR1 MFSD2A MMRN2 MOV10 MSC MT1A MT2A MYBPC3 MYCL NAB1 NDRG1 NFKB1 NFKBIA NFKBIZ NLRC5 NLRP3 NMI NMT2 NOCT NRAP NRP2 NTN1 P2RX1 PAPPA PDE4B PDGFRL PDLIM4 PDXK PFKFB3 PHF11 PHLDB3 PIK3R5 PIM2 PITPNC1 PLA2G4A PLAUR PLEKHA7 PLEKHG2 POPDC1 PORCN POU2F2 PPARG PPIF PPP3CC PREX1 PRXL2A PSMA6 PSTPIP2 PTAFR PTGER4 PTGES PTGFR PTGIR PTGS2 PTHLH PTPRU PTX3 PXYLP1 RAPGEF2 RAPGEF4 RASSF2 RASSF5 RFX2 RGCC RGS17 RGS2 RHCG RND1 RNF122 RNF125 RNF144B RNF19B RNF215 RSPO3 RUNX1 SACK1F SAMHD1 SBNO2 SDC4 SEMA3C SERPINB2 SFMBT1 SH3BP1 SHFL SLC11A2 SLC25A26 SLC31A1 SLC43A2 SLC46A2 SLC5A3 SLC7A2 SMAD3 SMAD7 SMAP2 SMURF1 SNAPC1 SOCS1 SOD2 SOX17 SPHK1 SPIDR ST6GAL1 STAC STEAP1 STEAP2 STEAP3 STX11 SULF1 SUSD6 TBC1D2B TBX15 TBX2 TBX3 TCF21 TFPI2 TGM2 THEMIS2 TICAM1 TLR1 TLR2 TMEM132E TMPRSS7 TNFAIP2 TNFAIP3 TNFAIP6 TNFRSF6B TNIP1 TNIP3 TOMM40L TPMT TRAF3 TRIB1 TRPM8 TSHZ3 TTYH2 TUBA8 TXNRD1 UBE2D1 UGCG VDR VEGFA VEGFC VSIG8 WBP1L WNT5A ZC3H12A ZNF217 ZNF281 ZNF366 ZNF516 ZNF697 ZNRF1 ZNRF2 ZSWIM4

Column: DataSheet_2.xlsx-Upregulated_synergisitc_genes-Gene_name
Caption: Click here for additional data file
Genes (166): ABCB10 ABHD17C ABI3BP ACOD1 ACSL4 ADAMTS14 ADAMTS4 ADAMTS5 ADAMTS9 ADORA2A ADORA2B AGTRAP ALG3 ARID3A ATP13A3 B3GNT7 BCL2L11 BHLHE41 BMP2 BTG2 C1R C3 C8orf34 CACNB3 CALHM6 CCDC28B CCDC8 CCL20 CCNJ CDC14A CEBPD CELSR3 CFD CFLAR CHN2 CLMP COX6B2 COXFA4L3 CSF3 CXCL2 CXCL8 CYP24A1 DRAM1 DSE DUSP1 DUSP10 DYDC2 ELF3 ELL EN1 ENTPD7 EPHA4 EREG ERRFI1 EYA1 FAM117B FAM177A1 FBXO33 FOXL1 GDF15 GINM1 GNG2 GREM1 HBEGF HCK HIF1A HILPDA HR HRH2 IER3 IL10RB IL11 IL1R1 IL1RAP IL33R IL6 IL6ST IRAK3 JAM2 JARID2 KCNA6 KDM6B LIPG LYSMD2 MAB21L2 MAP3K20 MCTP2 MCUR1 MFSD2A MMRN2 MYCL NAB1 NFKB1 NLRP3 NMI NMT2 NOCT NRP2 NTN1 PDE4B PDGFRL PDXK PFKFB3 PIK3R5 PIM2 PITPNC1 PLA2G4A PLAUR POU2F2 PPARG PPIF PPP3CC PREX1 PRXL2A PSMA6 PTGER4 PTGES PTGFR PTGS2 PTHLH PTX3 PXYLP1 RASSF2 RASSF5 RFX2 RGCC RGS17 RNF122 RNF125 RNF144B RSPO3 RUNX1 SDC4 SEMA3C SERPINB2 SFMBT1 SLC11A2 SLC25A26 SLC43A2 SLC46A2 SLC7A2 SMAD3 SMURF1 SNAPC1 ST6GAL1 STX11 SUSD6 TBC1D2B TBX2 TCF21 TICAM1 TLR2 TMEM132E TMPRSS7 TNFAIP2 TNFAIP6 TOMM40L TTYH2 TUBA8 UBE2D1 UGCG VDR VEGFA WNT5A ZNF516 ZNRF2

Column: DataSheet_2.xlsx-Upregulated_addictive_genes-Gene_name
Caption: Click here for additional data file
Genes (146): ACVR1B ADAM17 ADGRG6 AGT AHR AHRR ARG2 ARRDC4 BAK1 BCAS1 BCL7A C1S C5AR1 CASP7 CASTOR1 CCL11 CCL2 CDC42EP2 CERS6 CFAP126 CFAP69 CHI3L2 CLDN1 COL13A1 CPM CSF2 CYP26B1 DAW1 EBF4 EGFR ELOVL4 EPAS1 F3 FAM110C FGF1 FGF18 FIGNL2 FJX1 FMN1 FNIP2 FOSL1 GAREM1 GDNF GFPT2 GPCPD1 HDC HK2 HLX ICAM1 IFNGR2 IGSF3 IKBKE IL18 IL1A IL1R2 IPMK JADE2 KCND1 KLHDC1 KLHL6 LAMA4 LDLRAD3 LIF LRIG1 LRRC8D LRRN3 MAMDC2 MAP2K1 MAP2K3 MAP3K8 MASP1 MOV10 MSC MT1A MT2A MYBPC3 NDRG1 NFKBIA NFKBIZ NLRC5 NRAP P2RX1 PAPPA PDLIM4 PHF11 PHLDB3 PLEKHA7 PLEKHG2 POPDC1 PORCN PSTPIP2 PTAFR PTGIR PTPRU RAPGEF2 RAPGEF4 RGS2 RHCG RND1 RNF19B RNF215 SACK1F SAMHD1 SBNO2 SH3BP1 SHFL SLC31A1 SLC5A3 SMAD7 SMAP2 SOCS1 SOD2 SOX17 SPHK1 SPIDR STAC STEAP1 STEAP2 STEAP3 SULF1 TBX15 TBX3 TFPI2 TGM2 THEMIS2 TLR1 TNFAIP3 TNFRSF6B TNIP1 TNIP3 TPMT TRAF3 TRIB1 TRPM8 TSHZ3 TXNRD1 VEGFC VSIG8 WBP1L ZC3H12A ZNF217 ZNF281 ZNF366 ZNF697 ZNRF1 ZSWIM4

Column: DataSheet_3.xlsx-Downregulated_ASGs-Gene_name
Caption: Click here for additional data file
Genes (381): ABCB11 ABCC9 ABHD4 ABLIM1 ABLIM3 ACKR4 ADAMTS15 ADAMTSL3 ADGRL3 ADGRL4 ADRB2 AFAP1L1 AFAP1L2 AJUBA AKAP12 AKAP6 ALDH1A1 ALKAL1 ANGPT2 ANKH ANKRD33B ANKRD34A ANXA9 APLN ARHGAP15 ARHGAP22 ARHGAP27 ARHGAP28 ARHGAP45 ARHGEF26 ARHGEF9 ASS1 ATP2B2 BDNF BHLHE22 BICD1 BLK BMP4 BMPER BMX BOC C1orf116 C6orf132 CABCOCO1 CABLES1 CADM1 CALCRL CAPN5 CAVIN2 CCDC112 CCN1 CCND1 CD248 CD34 CD93 CDC42EP3 CDH18 CDH5 CDKN2B CFTR CHMP4C CHSY3 CLDN6 CLEC2B CLMN CNNM2 COL11A1 COL17A1 CPED1 CRIM1 CSDC2 CUBN CYP26A1 CYYR1 DAB2 DACH1 DHRS3 DHRS9 DIPK2A DIRAS3 DKK2 DLGAP1 DMPK DUSP4 DZIP3 EFEMP1 EFHD1 EFNB2 EHD3 ELOVL7 EMCN EMX2 ENPP1 EPHA3 ESAM EXOC6 F2RL2 FAM107A FAM13C FAM167A FAM78A FGD4 FGF19 FGF5 FGF9 FGFR2 FHOD1 FIGN FILIP1L FLNC FLRT2 FOXG1 FOXO3 FOXP2 FOXS1 FRMD4B FRMPD3 FZD1 FZD5 GADD45A GALNT15 GASK1B GATA6 GDF7 GDPD2 GFRA2 GJA5 GLI1 GP1BB GPER1 GPR146 GPR150 GPR156 GPR157 GPR35 GPRC5C GRAMD1B GRM1 GSPT2 HAND2 HDAC9 HECW2 HES4 HID1 HOXB8 HRCT1 HSD17B6 HSPA1L HSPB3 HTR3C ICA1 IGSF9 IKZF2 IL10 IL17RD IL7 ILDR2 INHBB INKA2 INPP5D IRAG1 IRF6 ISM1 ITGA6 ITGB8 JADE1 KANK1 KANK2 KCNJ2 KCNS3 KIAA0040 KIAA0408 KIAA1217 KIT KITLG KLF6 KLF8 KLHDC8B KLHL13 KLHL30 KRT7 KRT80 LAMA1 LAPTM5 LARP6 LDB2 LFNG LGR5 LIMS2 LMCD1 LMOD1 LPXN LRIG3 LRRC17 LRRC36 LRRK2 LRRTM4 LSP1 LURAP1 MAP2 MECOM MEDAG MEF2C MEGF6 MFNG MGLL MGP MID2 MMP28 MRC1 MREG MYLK MYO7B NCAM1 NDP NEK10 NFATC2 NHS NHSL1 NHSL2 NIPAL1 NIPAL2 NIPAL4 NOTCH4 NOX4 NPR1 NPR3 NPY1R NTN4 OCLN OLFM1 OPHN1 OSR1 OSR2 OTX1 OXTR P2RY1 PAG1 PALMD PBX1 PCDH18 PCDH9 PDE2A PDGFA PDGFD PEAK1 PEG10 PELI2 PFKFB2 PGAM2 PGM2L1 PHACTR1 PIK3IP1 PIP5K1B PKDCC PLCB4 PLCE1 PLCL1 PLCXD3 PLEC PLEKHA6 PLK2 PLPP1 PPFIBP2 PPL PPP2R2C PRAG1 PRKG2 PROCR PROSER2 PRR7 PRRG4 PTGIS PTPRQ RAB27A RAB27B RALGPS2 RAPGEF3 RAPGEF5 RASA1 RASGRF2 RASL11A RASSF9 REM1 RGS4 RGS7BP RIMKLB RNF43 ROBO4 RTKN2 RUSC2 SAMD12 SATB1 SCN2A SCN4B SCRN1 SEC16B SELENBP1 SELENOP SEMA3A SEMA4D SEMA6D SESN3 SGCG SHANK3 SHOX2 SIGLEC1 SIX3 SLC16A12 SLC20A2 SLC25A27 SLC26A8 SLC40A1 SLC4A11 SLC60A1 SLC8A1 SLCO2A1 SLN SMOC1 SNAP91 SNCAIP SNX21 SORBS2 SP5 SPEF2 SPRY1 SRY ST8SIA5 SULT1B1 SYCP2 SYNPO2 TC2N TENT5B TES TEX15 TFPI TGFB2 TGFB3 THBD THBS1 TIE1 TIMP3 TLE1 TM4SF1 TMEM102 TMEM144 TMEM200A TMEM229A TMEM236 TMEM26 TMEM35A TMEM63C TMPRSS11F TNFRSF11A TP53I11 TPI1 TPK1 TRABD2B TRAF5 TRIM9 TSPOAP1 TTC28 TTC39A UNC45B UNC5C USP35 VASN VCL VIT VWA5A WNK4 WNT2B WWTR1 ZC2HC1A ZFHX4 ZFPM2 ZNF365 ZNF383 ZNF385B ZNF608 ZNF827

Column: DataSheet_3.xlsx-Downregulated_synergisitc_genes-Gene_name
Caption: Click here for additional data file
Genes (249): ABCB11 ABCC9 ABHD4 ABLIM1 ACKR4 ADAMTS15 ADGRL3 ADRB2 AFAP1L2 AJUBA AKAP12 AKAP6 ANGPT2 ANKH ANKRD33B ANXA9 ARHGAP22 ARHGEF26 ATP2B2 BDNF BHLHE22 BMP4 BMPER BOC C1orf116 C6orf132 CABCOCO1 CABLES1 CADM1 CALCRL CCDC112 CCND1 CD93 CDC42EP3 CDH18 CDKN2B CFTR CHMP4C CLMN CNNM2 COL11A1 COL17A1 CPED1 CRIM1 CSDC2 CUBN CYP26A1 DAB2 DHRS9 DLGAP1 DZIP3 EHD3 ENPP1 ESAM EXOC6 F2RL2 FAM107A FGD4 FGF5 FGF9 FHOD1 FIGN FILIP1L FLNC FOXG1 FOXO3 FOXP2 FRMD4B FRMPD3 FZD1 FZD5 GADD45A GALNT15 GASK1B GATA6 GDF7 GDPD2 GFRA2 GJA5 GLI1 GP1BB GPR146 GPR150 GPR156 GPR35 GRAMD1B GRM1 GSPT2 HAND2 HDAC9 HECW2 HES4 HID1 HOXB8 HRCT1 HSPA1L HSPB3 ICA1 IL10 IL17RD IL7 ILDR2 INKA2 INPP5D IRAG1 IRF6 ITGB8 JADE1 KANK1 KANK2 KCNJ2 KIAA0040 KIAA0408 KIAA1217 KLF6 KLF8 KLHDC8B KRT7 LAPTM5 LARP6 LMCD1 LMOD1 LPXN LRIG3 LRRC17 LRRK2 LRRTM4 LURAP1 MECOM MEDAG MEF2C MGLL MID2 MRC1 MREG MYLK NCAM1 NDP NFATC2 NHS NHSL1 NHSL2 NIPAL1 NIPAL2 NOTCH4 NPR3 OCLN OPHN1 OSR1 OSR2 OTX1 OXTR PAG1 PBX1 PCDH18 PCDH9 PDE2A PEAK1 PELI2 PFKFB2 PGAM2 PGM2L1 PHACTR1 PIK3IP1 PKDCC PLCB4 PLCL1 PLCXD3 PLEC PLEKHA6 PLK2 PPFIBP2 PPP2R2C PRAG1 PRKG2 PROSER2 PRRG4 PTGIS PTPRQ RAB27A RAB27B RAPGEF3 RAPGEF5 RASGRF2 RASL11A RASSF9 REM1 RIMKLB RNF43 ROBO4 RTKN2 RUSC2 SAMD12 SATB1 SCN2A SCRN1 SEC16B SEMA3A SEMA4D SEMA6D SHANK3 SIGLEC1 SIX3 SLC16A12 SLC20A2 SLC25A27 SLC26A8 SLC40A1 SLC4A11 SLC60A1 SLCO2A1 SLN SNAP91 SNCAIP SNX21 SP5 ST8SIA5 SYCP2 TC2N TENT5B THBS1 TIE1 TLE1 TMEM144 TMEM200A TMEM236 TMEM26 TNFRSF11A TPI1 TRABD2B TRAF5 TRIM9 TSPOAP1 TTC28 UNC45B USP35 VASN VCL VIT WNT2B WWTR1 ZC2HC1A ZFHX4 ZFPM2 ZNF365 ZNF383 ZNF385B ZNF608 ZNF827

Column: DataSheet_3.xlsx-Downregulated_addictive_genes-Gene_name
Caption: Click here for additional data file
Genes (132): ABLIM3 ADAMTSL3 ADGRL4 AFAP1L1 ALDH1A1 ALKAL1 ANKRD34A APLN ARHGAP15 ARHGAP27 ARHGAP28 ARHGAP45 ARHGEF9 ASS1 BICD1 BLK BMX CAPN5 CAVIN2 CCN1 CD248 CD34 CDH5 CHSY3 CLDN6 CLEC2B CYYR1 DACH1 DHRS3 DIPK2A DIRAS3 DKK2 DMPK DUSP4 EFEMP1 EFHD1 EFNB2 ELOVL7 EMCN EMX2 EPHA3 FAM13C FAM167A FAM78A FGF19 FGFR2 FLRT2 FOXS1 GPER1 GPR157 GPRC5C HSD17B6 HTR3C IGSF9 IKZF2 INHBB ISM1 ITGA6 KCNS3 KIT KITLG KLHL13 KLHL30 KRT80 LAMA1 LDB2 LFNG LGR5 LIMS2 LRRC36 LSP1 MAP2 MEGF6 MFNG MGP MMP28 MYO7B NEK10 NIPAL4 NOX4 NPR1 NPY1R NTN4 OLFM1 P2RY1 PALMD PDGFA PDGFD PEG10 PIP5K1B PLCE1 PLPP1 PPL PROCR PRR7 RALGPS2 RASA1 RGS4 RGS7BP SCN4B SELENBP1 SELENOP SESN3 SGCG SHOX2 SLC8A1 SMOC1 SORBS2 SPEF2 SPRY1 SRY SULT1B1 SYNPO2 TES TEX15 TFPI TGFB2 TGFB3 THBD TIMP3 TM4SF1 TMEM102 TMEM229A TMEM35A TMEM63C TMPRSS11F TP53I11 TPK1 TTC39A UNC5C VWA5A WNK4

Column: DataSheet_1.docx-0-Gene_name
Caption: (Applied Biosystems, Foster City, CA, USA), and the oligonucleotide primer sequences are shown in **Supplementary Table S1**  Click here for additional data file
Genes (14): CCL11 CCL2 CCL20 CSF3 CXCL2 CXCL8 ICAM1 IL11 IL6 SELE SERPINB2 TFPI THBD THBS1
